Paper: PMC12370586
Source: Rummagene, which extracts columns of genes from supplementary tables. Genes are given as human symbols even where the study used another organism, and not in the table's order.

Column: EJHF-27-1353-s001.docx-0-Unnamed_0
Genes (14): CD36, COL1A1, COL1A2, COL3A1, LGALS3, MMP2, NPPA, NPPB, NPR1, NPR2, NPR3, PDK4, SLC2A4, TIMP1

Column: EJHF-27-1353-s001.docx-3-Gene
Genes (12): CD36, COL1A1, COL1A2, COL3A1, LGALS3, MMP2, NPR1, NPR2, NPR3, PDK4, SLC2A4, TIMP1
